Gene lists read by software from the paper's tables and supplementary files (Rummagene). Names were converted to human gene symbols, whatever the organism studied; row order is not kept.

Genes (191): NKX3-1, NCOR2, E2F3, RAD21, STAT5A, STAG1, KMT2A, SUMO1, BATF3, MEIS1, GATA3, ELK3, NPAS2, SRC, STAG2, CTR9, SUPT6H, CREBBP, JUN, HSF2, IRF8, BCL6, CDX2, POU5F1, ZNF384, KDM1A, BACH2, THRA, POLR2B, KLF4, JUNB, KDM4C, RORC, CBX7, FOXP3, MLLT3, RUNX1, STAT1, GATA2, AR, NR2F2, GATA4, RFX2, CEBPB, PRDM16, MECP2, STAT3, SREBF1, BMI1, NCOR1, GATA6, DMC1, RARG, RNF2, GFI1, ZNF335, STAT5B, SRF, YAP1, EBF1, NFYA, HOXB4, SMARCA4, RXRG, HDAC3, EGR2, BATF, CBX5, PBX1, CLK1, PER1, EGR1, MBD3, TCF4, ETV6, TCF7L1, ESR1, MTOR, CHD7, TFE3, ONECUT1, KMT2B, BMAL1, CEBPA, FOXA1, BRD4, TGIF1, TP53, SOX9, KLF5, ETS1, TBXT, NEUROD2, H3-3B, OLIG2, PPARA, CTNNB1, NR1H2, NR5A2, TBX3, ETV2, MYOG, FOSL2, NR1D2, RORA, KLF3, CBX3, MAF, OTX2, CLOCK, PAX6, RAG2, MYC, TAL1, MEF2D, SMARCC2, TRIM63, NFIL3, GTF2E2, DAXX, TEC, SUZ12, VDR, HOXA9, ESRRA, JARID2, NOTCH1, GTF2B, PRDM4, PTF1A, NR3C1, POLR3D, TRIM33, IRF4, FOXA2, PPARG, H2AX, NRF1, ZFP57, TET1, EZH2, WT1, MYB, SMC1A, STAT2, RXRA, MYOD1, STAT6, SMAD3, IKZF1, PRDM14, ASCL1, NR0B1, RAD51, THRB, PER2, HDAC1, PRDM1, NANOG, KDM2B, NR1D1, RUNX3, ERG, NKX2-1, LDB1, CRY1, RARA, NR6A1, GATA1, RUNX2, SPI1, CUX2, JUND, RELA, MED1, IRF1, CHD4, PRDM5, TBP, TAF3, FLI1, GRIP1, CRY2, NKX3-2, USF1, CTCF, HNF4A, SOX2, ARID3A, NR0B2, H2AZ1
Column: 42003_2024_6421_MOESM4_ESM.xlsx-Sheet1-S2_Transcription_factors_list_of_targeting_DEGs

Genes (1347): ADA, RAD50, BRCA1, TSC2, BARD1, NCOR2, RBM15, GPX5, AGK, GLIS3, CLIP1, GNA11, CAPN10, AGER, AFF2, CBFB, CNOT4, NDUFS1, MICAL2, CTLA4, CXCR4, CUL2, SULF1, NFKBIE, MRPS16, DRD5, SLITRK6, ARID1B, POMC, IL18RAP, CBLC, NUP210L, TCF12, USP8, ALAS2, SDHD, ARAP3, FTH1, DIS3, TF, FABP3, KDM5A, NDUFS2, TLX3, CDKN1B, EGFR, CALR, SIRT3, KLF6, SMARCD1, MAX, ZMPSTE24, RETN, TRAF7, GLUD1, ABCA1, F8, KALRN, MYO1B, COPS2, EIF4A2, REL, HOXA11, MITF, WNT5A, IGL, ACAD8, DCAF12L2, SLC11A2, CAP2, MSH6, NF1, CUL3, NCK1, TRIM24, CARD11, ELF1, IPO7, PTPN12, SOAT2, TCHH, UCP1, CSMD3, ADGRL2, CNOT3, POM121, RAD52, RAD21, CREB3L2, SLC26A3, DACH1, KDM6A, SRGAP1, ZFP57, NFATC2, GLP1R, HPD, LTA, ARNT, SUMO4, ERC1, CCNE1, CAMTA1, CYBRD1, BCL3, HOXA9, ERCC5, PAX4, POT1, SPEN, PPP2R5A, TAP2, PSME3, CASP8, ACVR1B, CDH11, MCM3, TMPRSS6, RHOA, ARHGAP26, CARM1, PRDM1, LASP1, TGM2, CSF3R, FHIT, MLLT10, UPF3B, BTC, FUS, PGR, MSI2, ADAM10, H2BC4, DCTN1, ASPSCR1, TFEB, HNF4A, TXNDC8, CDH19, CUX1, FGFR2, EP300, KAT6B, BCL6, SLC16A1, PIK3R1, IDH1, SALL4, CYP2D6, FUBP1, IRF6, GPC6, SIRT1, CDC73, LIMA1, RTN4, MLLT11, BRWD1, TTN, MPV17, PLXNB2, DDX5, IL2, ZFAND3, CYC1, ZRANB3, GPC3, USF1, CRTC1, PTPRK, TCF4, CDKN1C, AFF4, CHCHD10, SEL1L, SULT1B1, SLC5A1, ARHGEF11, ATM, FGA, GHR, BCL11B, HK2, HLA-B, NSD3, NPPB, EARS2, MAML2, KCNJ9, BRD3, ELK4, ATP2A3, LRP5, UTS2, THRAP3, SLC45A3, DCN, PCM1, DEPDC1B, BCOR, AKR1B1, GNAS, RXRG, ESR1, PDGFB, RABEP1, HOXC13, SPTAN1, MGMT, BRIP1, NOS3, AGRP, ARID2, PCDH15, YWHAE, MYCN, MAT2A, CUL1, RAD51B, APOBEC3B, AKT2, ERBB4, CDX2, WDR62, MYB, USH2A, DHX35, ENPP1, APOE, ZNF814, IGF2, PPP2R5C, USP9X, RAD23B, DDX10, ZMYM2, HRAS, ERCC3, CP, GCK, MAPK8IP1, QKI, EZR, TET2, USP6, EPHA4, APAF1, RASA2, MNX1, STAT3, PC, MLH3, LARS2, PRPS1, MAP3K4, PATZ1, FGFR1, PIK3CA, OGA, G3BP2, VHL, PTGES2, HCFC1, GRK5, MSH2, PRRX1, ATF1, SLC9A9, HLA-A, HOXA13, FLI1, ELF4, XPC, AMY2B, DDB2, PTPRT, HHEX, PAX5, STIL, LMNA, RAF1, BCL2, TLL1, HKDC1, NUTM1, ETV5, CALCR, BMPR2, WDR45, FANCD2, RSPO3, CTTN, TGFBR2, PPFIBP1, FAT4, FOXP3, MMP2, OGG1, SMAD3, MORC4, ABCC9, MACF1, MLLT6, NAB2, TAP1, PCSK6, HFE, RB1, H1-2, AKAP9, TACO1, LDLRAP1, ERCC2, MPO, COL2A1, RHEB, C19orf12, BCLAF1, IGK, FOXO1, BIRC3, STAT5B, JAK2, PAIP1, PDX1, SEC31A, ZFHX4, GPD2, AQR, ABCB1, BRD4, XPA, PTPRD, POLE, ZHX3, PHF6, SDHC, BAP1, TP53BP1, NPM1, SMARCB1, ALK, MAP3K1, MALT1, WDCP, TAL1, TTLL9, SYK, CLEC2D, TSC1, CDHR3, PRPF8, IER3IP1, ABCG5, SUFU, MATN4, SLC29A3, NDUFS4, MED23, PRDM16, MTSS2, DDIT3, EZH2, ZRSR2, CHD4, ATN1, H4C9, FANCE, OPA1, BAX, IDH2, SCG3, LNPEP, MYOD1, PLCG1, SEMA3E, AHNAK, PIK3CB, LCE4A, UQCRC2, MFN2, NSD2, PDGFRA, GOPC, CSMD1, MSN, IGF2R, PARL, RBP4, KDR, BTNL3, NCOR1, ETNK1, PTPRU, SMARCE1, FGFR4, APC, KNL1, GAS7, GOT1, KMT2C, LPL, MYCL, SMC1A, RUNX1, FAT1, PARD6B, MUTYH, PAX8, FABP6, KLF5, AMER1, FDX2, CLPS, CCNB2, PON2, RBM10, CRNKL1, LIMCH1, CACNA1E, SLC1A3, FLT4, GCGR, BBS10, CBLB, HNF1A, IRF4, UGT2A3, EEA1, TPR, MAP7, CFTR, SEC24D, LRRK2, COL1A2, PYY, WNT2, PIK3C2B, TRIP11, MEF2C, GATA1, ARID4B, TJP2, SLC2A2, SMO, SELP, PBX1, ZC3H11A, PTPRB, TNPO1, DGUOK, INPP4A, SSX2, CANT1, KCNQ1, SCO2, SGK1, LRP1B, PTPRC, ZNF99, KRAS, IAPP, NDUFA1, BTG2, SLC44A3, FAM47C, FSTL3, RRM2B, CNBP, OTUD7A, NDUFAF5, PUS1, HMGCS2, CCT5, RYR2, ADNP, AIFM1, MMP13, TFDP2, RPSA2, CDKN2C, TCF7L2, CNTNAP1, TLX1, RGS2, STAP1, IRF7, COASY, GATA6, ADRB3, MUC20, LUM, AKT1, BCL9, TPM4, PDCD1LG2, FOXO3, CRTC3, KMT2D, STX2, NOTCH2, PPARA, KCNB2, KLF11, ITSN1, WIPF1, FTO, TRIO, FCRL4, ATIC, CSNK2A1, ZNF620, GPC5, MYH9, BPTF, NOTCH1, CHRM3, FBXO11, TYMP, YBX1, H3C2, DGKG, CEP290, PTK6, GNAI1, RPGR, APOA5, AARS2, APOA4, ARID1A, TWNK, KDM5C, BCL11A, MED17, ACTG1, TRD, MLF1, CIC, SDHB, FN1, SVEP1, EXT1, MDM2, CD36, NR1H2, WWTR1, NOS2, IRS2, SF3B1, GRIK3, ATP5F1A, IKBKB, SOX2, G6PC2, OR2G3, CCND2, TRPV3, COA6, DNM2, CYTH4, ERBIN, KDSR, DCAF4L2, PTGS2, MYH14, CIITA, TAOK1, MET, CCN2, RGS3, PRKCZ, TCF7, NF2, TBX3, NR4A2, SETBP1, SOX9, KLF7, POLG, NR4A3, GNPTAB, AXIN1, SREBF1, WNT7A, SOS1, ING1, MYH10, ARFGEF2, SLC4A5, SPOP, GALNT17, LPIN2, CDK11A, PRKAG2, WFS1, ARFGAP1, APOB, MGME1, ISL1, PLCH2, WWOX, HEY1, BRINP3, CHGA, DDR2, EEF1A1, TCF3, NCF2, ZFHX3, TFR2, INSIG2, PIM1, UCP2, TAS2R9, KEL, NFU1, IRS1, GIGYF2, INSR, POU5F1, SRSF2, PTF1A, METTL14, CNOT1, BCR, UBR5, G6PC1, CDKN2A, POLR2B, FOXRED1, SPTA1, TENT5C, INPPL1, PODNL1, SIRT4, HNF1B, SORT1, NUP107, ACTB, TRERF1, WNK1, CHD3, U2AF1, PALB2, MFNG, RPL22, UCP3, TMPRSS2, PBRM1, CACNA1D, HJV, GOLGA5, SDHA, SLC34A2, ARHGEF6, PTPN22, PCK2, XRCC4, ARID5B, TRIM33, KLHL8, TCL1A, ABCB5, SLC40A1, TBL1XR1, CARD6, IFIH1, SEMG1, FKBP5, SOCS3, CHD1L, FAT2, PCBD1, TBC1D4, DYNC1I1, ERBB3, SOX17, MRPL44, WNT5B, PIK3R3, NR2F2, PTPN13, SDC4, FAS, GATA2, LRIG3, NPC1, FRG1, TP63, TAF1, CDH18, AVP, GPHN, FMR1, ELOC, ZBTB16, CEBPA, STAT6, RPL10, DBI, KRTAP20-2, MRPS22, AFF3, EIF4G3, CREB1, PNPLA3, GPSM1, GLA, CTNNB1, FEV, LYL1, SOD3, SOS2, MYC, ATRX, NDUFS6, MAFB, RELN, PAFAH1B2, FAT3, SCN8A, LRP6, EIF2AK3, SMAD2, BCL9L, NCKAP1, VIM, FA2H, LCK, PAM, RBMX, ARFGAP3, TOP1, DDX6, ARHGEF2, DYRK1B, TRRAP, SELL, IL10, BCL7A, AMPD1, GNPAT, SIN3A, EFTUD2, MTTP, MYO5A, EIF2S2, PABPC1, SSX1, SSX4, TSHR, RPN1, FN3K, LPP, SREBF2, IRS4, LDLR, APOL6, IGH, PTCH1, MUC17, SS18, BCORL1, SPRR3, ZFR2, HIP1, SF3A3, DLG1, LEF1, LATS2, LIPE, RAB40A, PPP6C, FARS2, STRN, RFX6, TPRX1, RECQL4, ACSL6, RPL5, POLG2, CTCF, SCN9A, FAM135B, FIP1L1, HIF1A, HERPUD1, FZD3, MAP4K3, SET, RASA1, FANCF, SLC30A8, DAXX, KRT17, XYLT1, JUN, TCP11L2, FOXA3, ALDOA, FXR1, MSR1, PSMD11, CD1D, NDUFAF2, CPE, STAG1, MEN1, IKZF1, NUP98, PRCC, SRGAP3, CCND1, NIN, ETFDH, WT1, NONO, TMEM127, CYP7A1, CDC27, TJP1, SDHAF2, CD274, ADCY1, SMARCA4, MYD88, NRG1, ARHGAP29, STAG2, FGFR3, ACACA, PINK1, LZTR1, PDE4DIP, RBM5, KCNIP1, CCAR1, MMAB, STX1A, IFI30, ROS1, MECOM, ATP6AP2, PTGS1, ADIPOQ, MRE11, CCDC120, EBF1, STEAP4, NAP1L1, ASAH1, HDAC9, NBN, ANKRD36, ZNF638, FBXL4, HSP90AA1, SMAD4, BLK, ATP2B3, PLA2G6, APOA1, RMI2, LRRC55, SETD2, FANCG, PAX3, ABI1, CDKN1A, GABRB2, GRIN2A, JAK3, FRMD7, BAZ2B, ACVR2A, MAPK1, LPIN1, CAPN7, AVPR2, DHX9, CLTC, MFF, SUCLA2, LCP1, ERBB2, TARS2, TRIM27, GNG2, PML, HPRT1, SUCLG1, HORMAD1, HOXD13, MAP4K5, MT1A, ANK3, GYS2, ZNF770, COL1A1, KLF4, BTK, PASK, PICALM, AHR, POLR1G, ZNF384, ATR, FOXO4, ACSL3, PCNA, IL6ST, PABPC3, PAX7, PPARD, NFE2L2, SORBS1, MTCP1, PRKACA, STK11, GPR32, LMO2, TRIM23, AKAP3, PSAP, ELF3, JMY, TCERG1, NT5C2, DMXL2, ZNF331, ADRA2A, GNAQ, DDX3X, SND1, FES, ARSA, LYRM7, CAD, PTEN, CLTCL1, RNF43, RYR3, BMAL1, SH3GL1, NEUROG3, HOXA7, SIX1, SFRP4, MED24, L1CAM, SLC25A3, LMO1, MTNR1B, ETV6, HSP90AB1, ACTG2, MTOR, H3-3A, ARAP1, CHD8, POLD1, DNMT3A, ACSL1, EPS15, ACACB, MAP4K1, COL11A1, PTPN11, KLK2, CUL4B, DNAJB1, AR, NFATC4, GH1, NCOA4, PPARG, THADA, TAL2, EEF1B2, PLCB1, EXT2, SCAI, FANCA, CHEK2, ACO1, KCNJ11, IREB2, DMD, BOLA3, MUC1, EPHA3, RNF213, RAC1, GIPR, SHMT1, MCM8, PPP2R1A, CARS1, SACS, CDH1, ALMS1, CCNB1IP1, FANCI, WRN, ATF6, MRTFA, MED12, ERG, MICA, WIF1, LDHA, TPX2, RXRA, FCGR2B, CHCHD7, MYH11, TRPC5, VARS2, GUSB, NLRP5, POU2AF1, CDK4, CD79A, PNN, MAF, DEK, SLC19A2, BRAF, STIP1, CLCC1, NPY, RHOT1, MTO1, TNFAIP3, IL4R, TPTE2, ABCC8, CREBBP, SLC35D3, PRF1, KAT6A, TNFAIP6, PIK3C2G, CD74, MGA, EIF4G1, NDUFA11, ADRA2B, TCEA1, NPC2, SOCS1, AKT3, PCSK2, PMS2, FBXW7, PSIP1, OLIG2, ZNF471, PANK2, TRMU, DNAJC3, LIPC, MLLT3, ZFP36L1, NUTM2D, AFF1, ABL1, MIER3, TET1, BRCA2, TBX21, SLC2A1, MLLT1, CCND3, MKI67, NFIB, SS18L1, C3orf70, BMPR1A, SLC2A4, HAMP, NFS1, GBA1, GPSM2, LRPPRC, ETV4, OR6A2, HADHA, CREB3L1, TNFRSF17, ACKR3, FANCC, HOXD11, APOM, ARHGEF12, TNF, AQP2, CAT, OR2L2, EIF3E, TAF15, RARA, CLOCK, TBC1D12, STK4, NUP214, CDK12, RAD51, KTN1, ASH1L, RREB1, BUB1B, DROSHA, CEP43, TFE3, HMGA2, ANGPTL3, NTN4, RUNX1T1, CSDE1, MPL, ADRB2, H3-3B, SMURF2, CPT2, RSPO2, SETDB1, ETV1, IGF1, TTC19, LCAT, AFM, AXIN2, ROBO2, POLQ, CASP1, AHCTF1, SH2B3, RSBN1L, FABP2, SCN2A, SRC, EPHA2, ATP2B2, IL7R, TOM1, KCNJ10, SFPQ, HOXC11, EIF1AX, GALC, G3BP1, LAMA2, GARS1, HOOK3, TNFRSF14, HEXA, ZNF750, PER1, IL2RA, NEDD4L, FOXL2, NCOA2, TRA, DNER, HLF, KIT, PDGFRB, PPIP5K2, PNPLA2, GFPT1, TSFM, NTRK3, SBDS, CLASP2, KCNJ15, TXNIP, FLCN, FLT3, IL21R, KEAP1, P2RY8, MN1, ABCG8, TERT, NDUFA2, RANBP2, CCDC6, SMC3, CRLF2, NKX3-1, CEL, SUZ12, NUP93, FOXQ1, NDRG1, NKX2-2, SNX25, PARD6A, SEMA3C, PLIN1, GATA3, DNA2, HADHB, TP53, ATP1A1, CYLD, RFC4, EWSR1, MDM4, NCOA1, HSPA8, CNTRL, CHD6, CAST, CSNK1G3, CBFA2T3, PIP5K1A, XPO1, NUTM2B, SRPRA, FOXA1, BCL10, ATP6V0D2, ZNF521, ITGA9, KMT2A, B2M, RAP1GDS1, FOXA2, EDNRB, NPC1L1, ITK, CD79B, ELL, KCNJ5, C5AR2, WAS, CDX4, CLSPN, AZGP1, NPNT, DIAPH1, TAOK2, OAS1, XRN1, RET, AFDN, ADAM29, FAF1, HNRNPA2B1, GABRA6, ZNF844, NTRK2, PIWIL1, MLH1, GABRA1, NKX2-1, NFKB2, SMARCA1, ZFP36L2, FOXP1, KIF5B, LATS1, TK2, ACVR1, TMEM147, JAK1, RBBP7, RHOH, CDK6, TRMT10A, MAP2K1, MAP3K13, PCSK9, ERCC4, TPM3, SIGLEC8, PPM1D, BTG1, TFG, EML4, HGF, BLM, CBL, NSD1, EPAS1, CHD9, NTRK1, RIT1, MAP3K11, SYNCRIP, HDAC3, ODF4, PCBP1, NUMA1, PREX2, HADH, ATP5F1E, ALKBH6, CH25H, BNC2, PLAG1, MAP2K2, NEUROD1, CDH9, HMGA1, PCDH18, MAGI2, TRPV6, SMPD1, ASPM, DHX15, FH, PPARGC1A, ABL2, PHOX2B, GPS2, SLC25A4, NRAS, PSMA6, TMEM70, PRKAR1A, WASF3, TRIP10, HNRNPK, LIPG, CTNND1, FOXR2, EPHB2, TLR4, PLXNA1, THEM4, ASXL1, MAP2K4, RASGRP1, RHOB, IGFBP1, DICER1, SRSF3, TFDP1, GCKR, CD38, INS, LIFR, TRB
Column: 42003_2024_6421_MOESM6_ESM.xlsx-Sheet1-Unnamed_2

Paper: PMC11190204
